Paper: PMC9866098
Gene lists read by software from the paper's tables and supplementary files (Rummagene). Names were converted to human gene symbols, whatever the organism studied; row order is not kept.

Column: pharmaceuticals-16-00060.nxml--Formula
Caption: citrate has a statistically antagonistic effect on EE%, example (f1, f11). As presented in **Table 2**  Composition and in vitro characterization of MTX loaded gold nanoparticlesF1F2F3F4F5F6F7F8F9F10F11F12F13F14F15
Genes (10): ATP5PF, F10, F11, F12, F2, F3, F5, F7, F8, F9
